Source: Rummagene, which extracts columns of genes from supplementary tables. Genes are given as human symbols even where the study used another organism, and not in the table's order.

Genes (10): EMC6 EMC3 DDHD2 DDX3X FFAR3 AXL EMC1 SSR3 PCDHB15 EMC4
Column: jvi.01873-24.nxml-TABLE_1-Gene_ID

Paper: PMC11998517
